Gene lists read by software from the paper's tables and supplementary files (Rummagene). Names were converted to human gene symbols, whatever the organism studied; row order is not kept.

Genes (17): BARX1 BRDT C11orf86 CST1 CT83 DLL3 DMBX1 HAVCR1 HOXC13 IL36RN KISS1R PITX2 PRAME SLCO1B3 TFF1 VIL1 ZYG11A
Column: oncotarget-07-8029-s002.xlsx-LUAD-Gene
Caption: from different data sources, we obtained a list of 7 genes (details shown in **Supplementary Table 1**)

Genes (44): AKR1B15 BARX1 C12orf56 CBY2 CST4 DLL3 DLX6 DMBX1 FAM131C GABRA3 GAL GPR15LG HOXB13 HOXC10 HOXC11 HOXC13 HOXD11 HOXD13 IL36G IL36RN KISS1R KRT75 LHX2 MAGEA2 MAGEA3 MAGEA6 MAGEA9B NETO1 NMU PADI3 PGLYRP3 PITX2 PLAC1 POU4F1 RAET1L RDM1 SACK1C TERT TMPRSS11A TMPRSS11D USH1G ZIC2 ZIC5 ZYG11A
Column: oncotarget-07-8029-s002.xlsx-LUNG-Gene
Caption: from different data sources, we obtained a list of 7 genes (details shown in **Supplementary Table 1**)

Genes (103): A2ML1 ADAMTS20 AKR1B15 AMTN BARX1 BCL2L10 C12orf56 C5orf46 C6orf15 CBY2 CERS3 CNGB3 CRCT1 CST4 DLL3 DLX1 DLX2 DLX6 DMRTA2 EMX1 EN1 EN2 FADS6 FAM131C FETUB FOXD3 FOXL2 FOXL2NB GABRA3 GABRQ GABRR1 GAL GPR15LG HEPHL1 HOXA11 HOXA13 HOXB13 HOXB9 HOXC10 HOXC11 HOXC13 HOXD11 HOXD13 HTR2C IGFL1 IL36G IL36RN IRX4 ISM2 KRT31 KRT74 KRT75 KRT77 KRT78 KRTAP4-1 LCE3D LHX2 MAGEA1 MAGEA10 MAGEA11 MAGEA12 MAGEA2 MAGEA3 MAGEA6 MAGEA9B MAGEB2 NETO1 NKX2-5 NMU NPBWR1 NR0B1 PADI1 PADI3 PGLYRP3 PITX2 PLAC1 POU6F2 PRB3 PRDM13 RAB3B RAET1L RDM1 RPTN S100A7A SACK1C SLC1A6 SLC6A11 SLC9A4 SOHLH1 STXBP5L SYT14 TERT TGM5 TMPRSS11A TMPRSS11D TMPRSS11F UGT1A1 UGT1A10 UGT1A7 USH1G ZIC2 ZIC5 ZYG11A
Column: oncotarget-07-8029-s002.xlsx-LUSC-Gene
Caption: from different data sources, we obtained a list of 7 genes (details shown in **Supplementary Table 1**)

Genes (6): BARX1 DLL3 HOXC13 IL36RN PITX2 ZYG11A
Column: oncotarget-07-8029-s002.xlsx-Intersection-Gene
Caption: from different data sources, we obtained a list of 7 genes (details shown in **Supplementary Table 1**)

Genes (583): ABCG4 ACVR2B ADAM17 ADAMTS19 AGTPBP1 AKAP5 AKIRIN1 AMBN AMOT ANAPC1 ANKLE1 ANKRD13C ANLN ARB2A ARHGAP11B ARHGEF26 ARHGEF39 ARID3A ARID3B ARL5B ARL6IP6 ASPM ASPNAT ATAD3A ATAD3B ATAD5 AUNIP AURKA AURKB AZIN1 BARD1 BLM BLTP3A BOLL BORA BPNT2 BRAF BRCA1 BRCA2 BRIP1 BRIX1 BRMS1L BTG2 BUB1 BUB1B BZW2 CAD CALU CAND2 CARMIL1 CAVIN4 CBL CBS CCDC116 CCDC117 CCDC138 CCDC150 CCDC18 CCNA2 CCNF CCNH CCSAP CCT5 CCT8 CDC20 CDC25A CDC25C CDC42SE2 CDC45 CDC7 CDC73 CDCA7L CDCA8 CDK12 CECR2 CENPA CENPE CENPF CENPI CENPL CENPO CEP152 CEP192 CEP55 CEP57L1 CEP78 CEP85 CEP97 CES2 CFL2 CGAS CHAF1A CHAF1B CHD7 CHEK1 CHEK2 CIP2A CKAP2 CKAP2L CKAP5 CLSPN CNOT9 COA7 COL2A1 CSE1L CSNK1G3 CSTF3 CTCFL CTH CTPS1 CTSV CUL2 CYFIP2 DBF4 DBF4B DCAF12 DCLRE1B DDI2 DDIAS DDN DEK DELE1 DEPDC1 DGKK DHX33 DHX57 DIAPH3 DLGAP3 DLGAP5 DMRT1 DNA2 DNAAF5 DNAH14 DNAJC11 DNAJC16 DNMT1 DNMT3A DNMT3B DONSON DPEP3 DPH2 DROSHA DSN1 DTL DTWD2 E2F1 E2F2 E2F3 EBNA1BP2 EDA2R EFR3B EIF2AK1 EIF3B EME1 EPB41L5 EPO ERCC6L ESCO1 ESPL1 ETS2 EXO1 EXOSC10 EZH2 FAF1 FAM169A FAM220A FANCC FANCD2 FANCE FANCG FANCI FASTKD4 FBXL17 FBXL18 FBXO10 FBXO47 FBXO5 FIGN FIGNL1 FKBP14 FOXD3 FOXE1 FOXK1 FOXP1 FRRS1L FSD1 GABRQ GADL1 GAL3ST3 GART GATA3 GDF6 GDPD3 GET4 GINS1 GLMN GMPS GPC2 GPR156 GPSM2 GREB1L GRHL1 GRM8 GSC2 GTF2E1 GTF2H4 GTF3C2 GTSE1 HASPIN HAUS6 HENMT1 HIBADH HIC2 HJURP HLTF HNRNPA2B1 HORMAD1 HOXA1 HSD17B4 HYCC1 ICE1 IGDCC3 IGF2BP1 IGF2BP3 IGFBPL1 IMPDH1 INA INCENP IPO9 IRF2 ISM2 ITM2B ITPRIPL1 ITSN1 KBTBD11 KCNA4 KCNG3 KCNH5 KCNJ4 KIAA0040 KIAA1586 KIAA1958 KIF11 KIF14 KIF15 KIF18A KIF18B KIF23 KIF24 KIF2C KIF4A KIF5C KIFC1 KLHL5 KLHL7 KLRG2 KNL1 KNTC1 KPNA2 LAMC1 LDHC LIG3 LIN28A LIN28B LRRC40 LRRC42 LRRC58 LRRC7 LRRC8D LZIC MAEL MAGEA9B MALSU1 MAML3 MAP3K9 MAP4K2 MAP6D1 MAP7D2 MAST1 MAST2 MAST4 MASTL MATCAP2 MCM10 MCM2 MCM4 MCM6 MCM8 MCMDC2 MDC1 MED10 MED12L MED8 MELK METTL2B METTL4 MFN1 MIOS MIS18A MMS22L MOS MRPL37 MS4A13 MSGN1 MSH2 MSH6 MSRA MTBP MTF2 MTMR10 MYBL1 MYBL2 MYO19 MYOD1 NAA15 NASP NCAPD3 NCAPG NCAPG2 NCAPH NDC1 NDC80 NDUFAF1 NEFH NEK2 NEMP1 NEUROG1 NHLRC1 NOC2L NOL11 NOL9 NOM1 NPLOC4 NR6A1 NRDC NRIP3 NRK NSUN2 NUP153 NUP155 NUP188 NUP205 NUP42 NUP43 NUP85 NUSAP1 OIP5 OR52A1 OR5AR1 OR8B4 ORC1 OSGEPL1 PACSIN1 PAIP1 PAQR9 PARS2 PCBD2 PCDH1 PCGF6 PDE7A PIWIL3 PJA2 PLAAT1 PLEKHA8 PLK1 PLK4 PMS2 PNMA5 PNPT1 POC1A POFUT2 POLD2 POLQ POLR2D POTEC POTED PPAT PRAME PRC1 PRKDC PRPH2 PRR11 PRR30 PRR35 PRTG PSAT1 PSMD11 PSRC1 PUS7 PWP2 QDPR QTRT2 R3HDM1 RAB15 RAD1 RAD51 RAD51AP1 RAD54B RAD54L RALGPS2 RBL1 RBM28 RBM46 RCC1 RCC2 RDM1 RECQL4 REEP5 RFC4 RHOBTB3 RIF1 RIOX2 RLF RNASEH1 RND2 RNF2 RNF216 RPAP2 RPL39L RPP40 RPS27L RRP1B RUBCN RUVBL1 SAP130 SAPCD2 SARAF SASS6 SCML2 SCRN1 SEC23A SELENOV SENP2 SENP5 SFTPB SGO1 SGO2 SH3BGRL SIKE1 SKA1 SKA2 SKP2 SLC19A1 SLC25A33 SLC30A6 SLC35A4 SLC35F1 SLC38A9 SMC2 SMC4 SMC6 SMCHD1 SMG5 SMG7 SMO SNRNP40 SNX1 SNX8 SP4 SPAG5 SPAST SPC24 SPEM1 SPICE1 SPMIP9 SPSB4 SRPK2 SRSF12 STAG3 STARD3 STIL STRADB SUSD4 SUV39H2 SVIL SYCP2 SYDE2 TAF11 TAF5 TARS1 TAX1BP1 TENM3 TESK2 TET1 TGS1 THBD THOC1 TICRR TIMELESS TLCD3B TMEFF1 TMEM237 TMEM39A TMEM69 TMEM88 TNFSF13 TNPO3 TOMM70 TOP2A TOPBP1 TPX2 TRAIP TRH TRIM24 TRIM59 TRIM71 TRIP13 TRO TRPV3 TSPYL1 TTK TTN TUBA3D TUBA3E TUBD1 TULP2 TULP3 TUT4 TXNDC15 TYMS U2SURP UBAP2 UBE2D4 UBE2T UBE2V2 UBE4B UBXN7 UCHL5 USP14 USP42 UTS2R WDHD1 WDR53 WDR62 WDR76 WIPI2 WNK2 WNK3 XPO1 XPO5 XRCC2 YEATS2 YKT6 ZBTB35 ZBTB5 ZBTB9 ZC3HAV1L ZC3HC1 ZDHHC18 ZFP30 ZFR ZIC5 ZIK1 ZMYM1 ZNF256 ZNF280B ZNF286A ZNF30 ZNF329 ZNF382 ZNF418 ZNF461 ZNF492 ZNF516 ZNF518B ZNF544 ZNF560 ZNF567 ZNF569 ZNF578 ZNF585A ZNF607 ZNF667 ZNF670 ZNF695 ZNF732 ZNF75A ZNF793 ZNF829 ZNF98 ZNF99 ZW10 ZWINT
Column: oncotarget-07-8029-s003.xlsx-Pearson_Score_3_intersection-RNA-seq_622_genes
Caption: genes co-expressed with ZYG11A were enriched in the cell cycle pathway (Figure 4a and **Supplementary Table 2**)

Genes (349): AKIRIN1 ANAPC1 ANKLE1 ANLN ARB2A ARHGEF39 ARID3A ARID3B ARL5B ASPM ASPNAT ATAD3A AUNIP AURKA AURKB AZIN1 BLM BLTP3A BORA BPNT2 BRAF BRCA1 BRCA2 BRIP1 BRIX1 BRMS1L BTG2 BUB1 BUB1B BZW2 CAD CALU CBL CBS CCDC116 CCDC18 CCNA2 CCNF CCNH CCSAP CDC20 CDC25A CDC25C CDC42SE2 CDC45 CDC7 CDC73 CDCA7L CDCA8 CDK12 CENPA CENPE CENPF CENPI CENPL CENPO CEP55 CEP57L1 CEP85 CEP97 CES2 CGAS CHAF1A CHD7 CHEK1 CHEK2 CIP2A CKAP2 CKAP2L CKAP5 CLSPN COA7 COL2A1 CSE1L CSNK1G3 CSTF3 CTH CTSV CUL2 CYFIP2 DBF4 DBF4B DCLRE1B DDI2 DDIAS DDN DELE1 DEPDC1 DIAPH3 DLGAP5 DNA2 DNAAF5 DNAH14 DNAJC11 DNAJC16 DNMT1 DNMT3A DNMT3B DONSON DPH2 DROSHA DSN1 DTL DTWD2 E2F1 E2F2 EBNA1BP2 EDA2R EIF2AK1 EIF3B EPB41L5 ERCC6L ESPL1 ETS2 EXO1 EXOSC10 EZH2 FAF1 FANCC FANCD2 FANCG FANCI FASTKD4 FBXL18 FBXO5 FIGN FIGNL1 FOXE1 FOXK1 FOXP1 FRRS1L GAL3ST3 GDPD3 GET4 GINS1 GMPS GPSM2 GRM8 GTF2E1 GTSE1 HAUS6 HENMT1 HIC2 HLTF HORMAD1 HOXA1 HSD17B4 HYCC1 ICE1 IGF2BP1 IGF2BP3 INCENP ITM2B ITPRIPL1 KBTBD11 KCNG3 KIF11 KIF14 KIF15 KIF18A KIF23 KIF2C KIF4A KIFC1 KLHL5 KLHL7 KNL1 KNTC1 KPNA2 LDHC LIN28B LRRC40 LRRC42 LRRC8D LZIC MALSU1 MAP4K2 MAP6D1 MAST2 MAST4 MASTL MCM10 MCM2 MCM4 MCM6 MCM8 MCMDC2 MDC1 MED10 MELK MFN1 MIS18A MMS22L MOS MRPL37 MSH2 MSH6 MSRA MTBP MTF2 MYBL1 MYBL2 MYO19 NASP NCAPD3 NCAPH NDC1 NDC80 NDUFAF1 NEFH NEK2 NOL9 NOM1 NRDC NSUN2 NUP153 NUP155 NUP205 NUP42 NUP43 NUP85 NUSAP1 OIP5 OR52A1 ORC1 PACSIN1 PCDH1 PDE7A PJA2 PLAAT1 PLEKHA8 PLK1 PLK4 PMS2 PNMA5 PNPT1 POC1A POFUT2 POLD2 POLQ POTED PPAT PRAME PRC1 PRPH2 PSAT1 PSMD11 PSRC1 QTRT2 R3HDM1 RAD1 RAD51 RAD51AP1 RAD54B RAD54L RALGPS2 RBL1 RBM28 RCC2 RECQL4 REEP5 RFC4 RHOBTB3 RIF1 RIOX2 RND2 RNF2 RNF216 RPL39L RPS27L RUBCN SAP130 SAPCD2 SARAF SASS6 SEC23A SENP2 SENP5 SGO1 SGO2 SH3BGRL SKA1 SKA2 SLC25A33 SLC35A4 SMC2 SMC4 SMC6 SMCHD1 SMG5 SMG7 SMO SNX8 SP4 SPAG5 SPAST SPICE1 STAG3 STARD3 STIL SUV39H2 SVIL SYCP2 TARS1 TAX1BP1 TET1 THBD TICRR TIMELESS TMEFF1 TMEM69 TOMM70 TOP2A TOPBP1 TPX2 TRAIP TRIM24 TRIP13 TRO TSPYL1 TTK TULP3 TUT4 TXNDC15 TYMS U2SURP UBE2T UBE2V2 UBE4B USP14 USP42 WDHD1 WDR53 WDR62 WNK3 XPO1 XPO5 XRCC2 YEATS2 YKT6 ZBTB9 ZDHHC18 ZFP30 ZNF280B ZNF286A ZNF585A ZNF695 ZW10 ZWINT
Column: oncotarget-07-8029-s003.xlsx-Pearson_Score_3_intersection-intersection_329_genes
Caption: genes co-expressed with ZYG11A were enriched in the cell cycle pathway (Figure 4a and **Supplementary Table 2**)

Genes (6): ACTB CCND1 CCNE1 CDKN1A CDKN1B ZYG11A
Column: oncotarget-07-8029.nxml--Gene
Caption: ZYG11A protein was higher in tumor tissues compared with their relative normal tissues (in 67/8**2**)  Sequences of qRT-PCR primerZYG11ACDKN1BCDKN1ACCND1CCNE1ACTB

Paper: PMC4884973
